Paper: PMC2170519
Source: Rummagene, which extracts columns of genes from supplementary tables. Genes are given as human symbols even where the study used another organism, and not in the table's order.

Column: pone.0001422.s004.doc-0-Symbol
Caption: 10, 11, 14, 17, and 19 (Fig. 3A ). Examination of cytogenetic map locations (**Table S4**)  Cytogentic map locations for highly-expressed genes in PSA-NCAM+ FACS-sorted cells(0.29 MB DOC)  Click here for additional data file
Genes (223): MYADM, THBS1, PLIN2, ZFP36, SPRY2, YIPF2, BAG3, COL3A1, FOSL2, MYOF, DUSP1, KLF10, CYGB, SAMD15, RHOB, ABCF3, TSSC4, CREB3L1, RGS3, PGF, PUSL1, VIPAS39, ANGPTL2, CHMP2A, PSMF1, COLEC12, TMEM184B, CCBE1, IFIT1, PLEKHH3, PHKA2, PRSS35, GADD45A, ELP3, TGFBR3, GPR20, CD248, HLA-DOA, GATA6, SLC7A7, TNNT2, GADD45B, DLK1, CRELD2, WDTC1, PRR5, RAB37, INMT, CLIC3, SLC40A1, SCUBE3, ECE1, HAND1, SERTAD1, TFPI, AHDC1, ANXA8, MGP, PITX2, SLC16A3, ZNF384, UPF2, CDK10, TBC1D10A, TPGS1, ZNF395, POLE3, SERINC5, COBLL1, LIFR, BMP1, ZC3H12A, JUND, MASP1, ARHGAP23, TRIB1, SPON2, TLN2, H2AC18, CTSL, KANK4, ARSI, GSTM2, IGSF3, FREM2, HOXB4, MFAP4, RPP25, TPST1, MEF2B, LGALS3BP, FAM107B, RRAD, CD300E, ACTR1B, SLIT2, RELA, BTG2, PEX16, SLIT3, LRRN2, CPZ, REC8, PCED1A, AQP1, MYL4, CDC42EP4, DACT1, NPNT, FRZB, SLC25A28, DGAT1, SDF2L1, ACKR3, SVEP1, LRRC32, BMP4, CSRNP1, PLP2, TNFRSF19, MYRF, SLC66A2, SERTAD3, SPARC, DUSP23, LMCD1, GALNT10, SGSH, PFKFB3, PITX1, PLXNB2, COL5A1, AREL1, LUM, LRBA, COL8A2, NPY, KLF6, STMN2, MANBAL, SH3GL3, TSPAN15, SH3RF2, YPEL3, TBX3, HBG2, EGR1, HERPUD2, S100A4, CREG1, RAB9A, CTDSP1, TNNI1, MIDEAS, IP6K1, EMP3, WLS, FAM43A, SNAI2, CFAP20, PDE4D, SLC2A1, SH3BP1, CHST10, CAMK2G, SERPINF1, BNC1, CLCN5, AEBP1, FLNC, TSC22D4, MSX1, SPTLC3, TXNL4A, DOK4, TNFRSF21, CDKN1C, DCTN3, SLC39A4, PLEKHG3, NDN, RHOC, LDLRAP1, KRT17, FOS, TPI1, SIRT2, CDC42EP1, H1-0, MAF, ADAMTS9, DCN, POLL, NID2, ATP13A1, IGF2, SLN, NHERF1, SULT1A3, CRISPLD2, SLC27A1, PLCB2, MAP3K8, ING1, SDC4, LLGL2, CXCL14, FXYD6, GPRC5C, EFEMP2, RPL9, SAMD4A, HAND2, LRPAP1, HUNK, LEPROTL1, CFC1, NINJ1, MAPK3, FBLN1, PIGT, CRB2, BST2

Column: pone.0001422.s003.doc-0-Symbol
Caption: proteins, 33 metabolic proteins, 10 structural proteins, 2 ribosomal proteins and one mitochondrial protein (**Table S3**)  Genes uniquely expressed in NCAM+ cells(0.43 MB DOC)  Click here for additional data file
Genes (211): MYL4, FRZB, FLNC, RPP25, AQP1, SNAI2, SDC4, FAM43A, GNB3, SULT1A3, MAF, MAP3K8, KRT19, RHOC, FOSL2, DGAT1, SLC16A3, GADD45A, TPST1, RELA, PSMF1, ZNF395, SAMD15, BAG3, YPEL3, CFC1, RRAD, TPGS1, ACTR1B, ADAMTS9, CHMP2A, INMT, PUSL1, RGS3, NPNT, BNC1, CAMK2G, CPZ, MASP1, RHOB, PDE4D, EMP3, POLE3, CSRNP1, HOXB4, ARSI, SH3GL3, ELP3, POLL, ZC3H12A, ANXA8, FXYD6, KANK4, THBS1, LDLRAP1, SPTLC3, SERTAD1, TGFBR3, NDN, S100A4, CDC42EP1, ABCF3, PEX16, TRIB1, PGF, PLIN2, STMN2, SH3RF2, TBX3, KLF10, SERPINF1, RPL9, TSSC4, TLN2, COL8A2, TNNT2, DPEP1, CD248, LLGL2, TXNL4A, SLC39A4, PLXNB2, SLC66A2, WDTC1, SGSH, SLC25A28, FAM107B, BST2, SPARC, H1-0, HAND2, CLIC3, GADD45B, SLIT3, SH3BP1, CRB2, GPRC5C, PRSS35, SDF2L1, SPON2, DCN, ATP13A1, IGSF3, DUSP23, ACKR3, LRBA, REC8, SPRY2, CPXM1, YIPF2, MGP, NHERF1, CTDSP1, BMP1, PHKA2, TMEM184B, ARHGAP23, TFPI, PLCB2, PITX2, DACT1, PITX1, SLC27A1, DOK4, SVEP1, PFKFB3, UPF2, ARHGAP8, MSX1, MYADM, CCBE1, IFIT1, MIDEAS, SLC7A7, MANBAL, FOS, LUM, CYGB, CLCN5, IP6K1, CXCL14, PLP2, DUSP1, PIGT, CDC42EP4, EFEMP2, IGF2, COL3A1, DLK1, TNFRSF19, SLN, TSPAN15, LRRN2, NID2, SLC40A1, SERTAD3, TBC1D10A, HAND1, COL5A1, SIRT2, MYOF, VIPAS39, LMCD1, NPY, COLEC12, MEF2B, ZFP36, HBG2, CDKN1C, LGALS3BP, JUND, ANGPTL2, GALNT10, MFAP4, MYRF, MAPK3, ZNF384, RAB9A, AREL1, NINJ1, TNNI1, RAB37, HUNK, LEPROTL1, SCUBE3, LRPAP1, GATA6, CREG1, CD300E, CREB3L1, PLEKHG3, GPR20, ING1, LIFR, DCTN3, SAMD4A, KLF6, H2AC18, CTSL, EGR1, FBLN1, FREM2, HLA-DOA, GSTM2, SLIT2, AEBP1, CFAP20, CHST10, ECE1, SLC2A1, BMP4
